Paper: PMC8814829
Source: Rummagene, which extracts columns of genes from supplementary tables. Genes are given as human symbols even where the study used another organism, and not in the table's order.

Column: aab-65-37.nxml--Gene
Caption: Top 10 target genes corresponding to miRNAsMECP2GYS1LRRC8ABCL9LPHRF1ELOVL1VASH1ZNF609NAV1
Genes (9): BCL9L, ELOVL1, GYS1, LRRC8A, MECP2, NAV1, PHRF1, VASH1, ZNF609
